Paper: PMC7414858 (part 5 of 15)
Gene lists read by software from the paper's tables and supplementary files (Rummagene). Names were converted to human gene symbols, whatever the organism studied; row order is not kept.

Column: 41467_2020_17405_MOESM8_ESM.xlsx-BM22_global_KDA-List_of_the_global_KDs_for_the_BM22_gene_BN
Caption: additional brain regions in the MSBB dataset, the superior temporal gyrus (BM22, Supplementary Data **5**)  Supplementary Data 5
Genes (612): AASDHPPT, ABCA2, ABCA5, ABCA8, ACSL5, ACSL6, ACTL6A, ACTR10, ACTR2, ACVR2A, ADAM22, ADAM23, ADCY1, ADD2, ADGRB2, ADGRB3, AFTPH, AGTRAP, AKAP6, AKT2, AMER3, AMN1, ANAPC13, ANKRD40, ANXA6, AP2M1, AP3B2, ARF5, ARHGAP23, ARHGEF1, ARHGEF9, ARL1, ARL2BP, ARNT2, ARRDC2, ASNSD1, ATAD1, ATF7, ATG2B, ATL3, ATP11A, ATP1A1, ATP1A3, ATP2B1, ATP2B2, ATP2B3, ATP5F1A, ATP5PB, ATP6V0A1, ATP6V1A, ATP6V1B2, ATP6V1C1, ATP6V1E1, ATR, ATXN7L3B, B3GALNT1, B3GALT2, BABAM1, BAG4, BBS7, BEND6, BID, BMPR2, BRD4, BSCL2, BSN, BTBD10, BTF3L4, BTRC, C10orf105, C11orf87, C1QA, C1QB, C1orf115, C1orf198, C21orf91, C2CD5, C3orf80, CACNA1D, CACNA1E, CACNA2D1, CACNB1, CACNB2, CACNB3, CACNB4, CALM3, CAMK2B, CAMK2D, CAMKK2, CAMLG, CAMSAP2, CAND1, CAPG, CASD1, CCDC6, CD47, CD81, CDC42SE2, CDK14, CDKL5, CDKN1A, CECR2, CELF4, CFLAR, CHIC1, CHL1, CHMP5, CISD1, CLASP2, CLIC1, CLTC, CLVS1, CMTM5, CMTM6, CNKSR2, CNST, CNTN2, CNTNAP1, COL1A2, COL4A5, COPS2, COX6B1, COX6C, COX7A2, CPT1B, CSF1R, CTDSP2, CTNS, CYBA, CYBC1, CYFIP2, DAAM2, DDR1, DENND5B, DHX57, DLD, DLG4, DMPK, DMXL2, DNAJA2, DNAJC18, DOCK1, DOCK10, DOCK5, DOP1A, DPP8, DPY19L2, DSE, DYNC2LI1, DYNLT3, DYRK1A, EFR3A, EHD3, EHMT1, EID1, EIF4A2, EIF4E, EIF5A2, ELAVL2, ELMOD1, EML3, EML6, ENDOD1, ENO2, ENPP2, ENTPD4, EPAS1, EPB41L1, EPHA5, EPS8, ERC2, ERLEC1, EXOC6, FA2H, FAM107A, FAM162A, FAM169A, FAM171B, FARSB, FBXO33, FBXO34, FCGRT, FEM1B, FGF12, FOLH1, FOXJ3, FRMD4B, FRMPD4, FRYL, G3BP2, GABARAPL1, GABBR2, GABRA1, GABRA4, GABRB2, GABRB3, GABRG2, GAD1, GAD2, GALNT9, GDI1, GLIPR2, GLO1, GLRB, GLT1D1, GM2A, GNA12, GNAQ, GOT2, GPI, GPR158, GPR162, GPRASP1, GRAMD1B, GRIA2, GRIA4, GRIN2A, GRM5, GSK3B, GSTA4, GSTP1, GTF2H1, GUCY1B1, H6PD, HAPLN4, HCK, HCN1, HDGFL3, HECTD1, HECTD4, HEPACAM, HIF3A, HIGD1A, HINT1, HIP1, HLA-DMB, HLA-DRA, HLA-E, HSDL1, HSPA12A, HYCC2, IFI16, IL17RD, IL4R, ILRUN, INPP4A, IQGAP1, IQSEC2, ITFG1, ITGA1, ITGB2, ITGB4, ITGB5, ITPKB, JPH3, KALRN, KCNA2, KCNA4, KCNB1, KCNC2, KCNJ3, KCNQ2, KCNS1, KIAA0513, KIF13B, KIF1C, KIF3A, KLC1, KLHDC3, KMT2C, KRAS, KRT222, LAIR1, LAPTM5, LAT2, LENG8, LLGL1, LMNA, LNX1, LRP2, LRPPRC, LRRC20, LRRC40, LRRC8B, LUZP1, MADD, MAG, MAMDC4, MAP2K4, MAP3K11, MAP4K4, MAP9, MAPK1, MBLAC2, MBP, MBTPS2, MICAL3, MINDY1, MKKS, MLXIP, MOAP1, MOG, MOSMO, MRPL35, MRPS21, MSN, MTCH2, MTCL3, MTMR6, MTPN, MTSS2, MTUS1, MVP, MYCBP2, MYH10, MYO10, MYO15B, MYO18A, MYO1F, MYO5A, MYO9B, MYRF, NAA30, NAALAD2, NAP1L3, NAP1L5, NAPB, NAPG, NCKAP1, NCKAP1L, NCOA7, NCR3LG1, NDFIP1, NDRG3, NDST1, NDUFA12, NDUFAF4, NDUFS1, NECAP1, NEGR1, NEK10, NEUROD6, NFIA, NFKB2, NFU1, NIBAN2, NME1, NOVA1, NPEPPS, NPTN, NUDT21, OAT, OCIAD1, OLA1, OLFM3, OPCML, OSMR, OXR1, PACS2, PAFAH1B1, PARD3, PARP4, PARP9, PARVG, PCDH7, PCDHA13, PCDHA5, PCDHA9, PCMT1, PCSK6, PDLIM5, PDXP, PFKM, PFN2, PGAP4, PGM2L1, PHLDB1, PHLPP2, PI4KA, PIDD1, PIK3CB, PJA2, PKM, PLAAT3, PLCE1, PLCG2, PLD1, PLD2, PLEKHA1, PLEKHG3, PLEKHH1, PLIN3, PLLP, PLOD1, PLP1, PLPP2, PLPPR4, PLSCR4, PLXNA4, PLXNB1, PLXNB3, PNMA8A, PPARA, PPFIA1, PPFIA2, PPIP5K2, PPP1R2, PPP1R9A, PPP2R5E, PPP3CA, PPP3CB, PRDX3, PREPL, PRICKLE1, PRKACB, PRKAR1A, PRKAR1B, PRKCB, PRKCE, PRKCZ, PRPF19, PSEN1, PSIP1, PSMA1, PSMA5, PSMD1, PSMD2, PTER, PTPRN, PVRIG, PXK, RAB15, RAB1A, RAB22A, RAB27B, RAB2A, RAB3A, RAB6B, RANBP6, RAP1GAP2, RAPGEFL1, RASAL2, RC3H2, RCAN2, RDX, RFPL1, RFX4, RGS4, RGS7BP, RHBDD2, RHBDF2, RIMS2, RLIM, RNF11, RNF157, RNF187, RNMT, ROM1, RPL13A, RTN4, RUFY3, RUNDC3A, SACS, SAMD12, SASH3, SCAMP1, SCIN, SCN1A, SCN2A, SCN3B, SCN8A, SELENOT, SEPTIN10, SERPINB6, SEZ6L2, SGTB, SH3TC2, SHROOM4, SIGLEC9, SKP1, SLAIN1, SLC16A7, SLC25A12, SLC25A22, SLC25A46, SLC30A9, SLC39A10, SLC44A1, SLC6A17, SLC9A6, SLCO2B1, SLIT1, SLU7, SMYD2, SNED1, SNPH, SNTB1, SNX33, SOX10, SOX8, SP110, SPATA13, SPIN1, SPTBN2, SRGAP1, SRGAP3, SRGN, SRP72, SRP9, SRPK3, SSX2IP, ST18, STAT3, STAT4, STAU2, STRBP, STX12, STX1B, STXBP1, STXBP5, STXBP5L, SUB1, SUCLA2, SV2B, SYK, SYN2, SYNE3, SYNJ1, SYP, SYT1, SYT13, SYT16, SZRD1, TAF9, TAFA2, TAGLN3, TBL1XR1, TCF12, TFEB, TGFBR2, THY1, TJAP1, TLN1, TLR1, TM4SF1, TMCC3, TMEM130, TMEM144, TMEM167B, TMEM183A, TMEM63A, TMX4, TNFRSF1B, TNS2, TOGARAM1, TOMM20, TOMM70, TRAPPC6B, TREH, TRIM23, TRIM37, TRIM47, TRIOBP, TRPC1, TRPS1, TSPAN15, TTC39B, TTLL3, TTYH2, TXN, UBE2K, UBE2N, UBE2O, UBE2V2, UBQLN1, UBXN2B, UQCRH, USP32, USP33, USP5, USP54, VAMP1, VAPA, VBP1, VCPIP1, VDAC1, VDAC2, VDAC3, VEZF1, VGF, VMA21, VSTM2A, VTA1, WASF1, WASF2, WDR47, WLS, WSB2, XK, XKR4, XRCC5, YBX3, YWHAZ, ZBTB20, ZDHHC17, ZFAND3, ZFHX2, ZFYVE9, ZNF25, ZNF423, ZNF540, ZYG11B

Column: 41467_2020_17405_MOESM8_ESM.xlsx-BM22_global_KDA-Unnamed_1
Caption: additional brain regions in the MSBB dataset, the superior temporal gyrus (BM22, Supplementary Data **5**)  Supplementary Data 5
Genes (612): AASDHPPT, ABCA2, ABCA5, ABCA8, ACSL5, ACSL6, ACTL6A, ACTR10, ACTR2, ACVR2A, ADAM22, ADAM23, ADCY1, ADD2, ADGRB2, ADGRB3, AFTPH, AGTRAP, AK6, AKAP6, AKT2, AMER3, AMN1, ANAPC13, ANKRD40, ANXA6, AP2M1, AP3B2, ARF5, ARHGEF1, ARHGEF9, ARL1, ARL2BP, ARNT2, ARRDC2, ASNSD1, ATAD1, ATF7, ATF7-NPFF, ATG2B, ATL3, ATP11A, ATP1A1, ATP1A3, ATP2B1, ATP2B2, ATP2B3, ATP5F1A, ATP5PB, ATP6V0A1, ATP6V1A, ATP6V1B2, ATP6V1C1, ATP6V1E1, ATR, ATXN7L3B, B3GALNT1, B3GALT2, BABAM1, BAG4, BBS7, BEND6, BID, BMPR2, BRD4, BSCL2, BSN, BTBD10, BTF3L4, BTRC, C10orf105, C11orf87, C1QA, C1QB, C1orf115, C1orf198, C21orf91, C2CD5, C3orf80, CACNA1D, CACNA1E, CACNA2D1, CACNB1, CACNB2, CACNB3, CACNB4, CALM3, CAMK2B, CAMK2D, CAMKK2, CAMLG, CAMSAP2, CAND1, CAPG, CASD1, CCDC6, CD47, CD81, CDC42SE2, CDK14, CDKL5, CDKN1A, CECR2, CELF4, CFLAR, CHIC1, CHL1, CHMP5, CISD1, CLASP2, CLIC1, CLTC, CLVS1, CMTM5, CMTM6, CNKSR2, CNST, CNTN2, CNTNAP1, COL1A2, COL4A5, COPS2, COX6B1, COX6C, COX7A2, CPT1B, CSF1R, CTDSP2, CTNS, CYBA, CYBC1, CYFIP2, DAAM2, DDR1, DENND5B, DHX57, DLD, DLG4, DMPK, DMXL2, DNAJA2, DNAJC18, DOCK1, DOCK10, DOCK5, DOP1A, DPP8, DPY19L2, DSE, DYNC2LI1, DYNLT3, DYRK1A, EFR3A, EHD3, EHMT1, EID1, EIF4A2, EIF4E, EIF5A2, ELAVL2, ELMOD1, EML3, EML6, ENDOD1, ENO2, ENPP2, ENTPD4, EPAS1, EPB41L1, EPHA5, EPS8, ERC2, ERLEC1, EXOC6, FA2H, FAM107A, FAM162A, FAM169A, FAM171B, FARSB, FBXO33, FBXO34, FCGRT, FEM1B, FGF12, FOLH1, FOXJ3, FRMD4B, FRMPD4, FRYL, G3BP2, GABARAPL1, GABBR2, GABRA1, GABRA4, GABRB2, GABRB3, GABRG2, GAD1, GAD2, GALNT9, GDI1, GLIPR2, GLO1, GLRB, GLT1D1, GM2A, GNA12, GNAQ, GOT2, GPI, GPR158, GPR162, GPRASP1, GRAMD1B, GRIA2, GRIA4, GRIN2A, GRM5, GSK3B, GSTA4, GSTP1, GTF2H1, GUCY1B1, H6PD, HAPLN4, HCK, HCN1, HDGFL3, HECTD1, HECTD4, HEPACAM, HIF3A, HIGD1A, HINT1, HIP1, HLA-DMB, HLA-DRA, HLA-E, HSDL1, HSPA12A, HYCC2, IFI16, IL17RD, IL4R, ILRUN, INPP4A, IQGAP1, IQSEC2, ITFG1, ITGA1, ITGB2, ITGB4, ITGB5, ITPKB, JPH3, KALRN, KCNA2, KCNA4, KCNB1, KCNC2, KCNJ3, KCNQ2, KCNS1, KIAA0513, KIF13B, KIF1C, KIF3A, KLHDC3, KMT2C, KRAS, KRT222, LAIR1, LAPTM5, LAT2, LENG8, LLGL1, LMNA, LNX1, LRP2, LRPPRC, LRRC20, LRRC40, LRRC8B, LUZP1, MADD, MAG, MAMDC4, MAP2K4, MAP3K11, MAP4K4, MAP9, MAPK1, MBLAC2, MBP, MBTPS2, MICAL3, MINDY1, MKKS, MLXIP, MOAP1, MOG, MOSMO, MRPL35, MSN, MTCH2, MTCL3, MTMR6, MTPN, MTSS2, MTUS1, MVP, MYCBP2, MYH10, MYO10, MYO15B, MYO18A, MYO1F, MYO5A, MYO9B, MYRF, NAA30, NAALAD2, NAP1L3, NAP1L5, NAPB, NAPG, NCKAP1, NCKAP1L, NCOA7, NCR3LG1, NDFIP1, NDRG3, NDST1, NDUFA12, NDUFAF4, NDUFS1, NECAP1, NEGR1, NEK10, NEUROD6, NFIA, NFKB2, NFU1, NIBAN2, NME1, NOVA1, NPEPPS, NPIPB12, NPTN, NUDT21, OAT, OCIAD1, OLA1, OLFM3, OPCML, OSMR, OXR1, PACS2, PAFAH1B1, PARD3, PARP4, PARP9, PARVG, PCDH7, PCDHA13, PCDHA5, PCDHA9, PCMT1, PCSK6, PDLIM5, PDXP, PFKM, PFN2, PGAP4, PGM2L1, PHF24, PHLDB1, PHLPP2, PI4KA, PIDD1, PIK3CB, PJA2, PKM, PLAAT3, PLCE1, PLCG2, PLD1, PLD2, PLEKHA1, PLEKHG3, PLEKHH1, PLIN3, PLLP, PLOD1, PLP1, PLPP2, PLPPR4, PLSCR4, PLXNA4, PLXNB1, PLXNB3, PNMA8A, PPARA, PPFIA1, PPFIA2, PPIP5K2, PPP1R2, PPP1R9A, PPP2R5E, PPP3CA, PPP3CB, PRDX3, PREPL, PRICKLE1, PRKACB, PRKAR1A, PRKAR1B, PRKCB, PRKCE, PRKCZ, PRPF19, PSEN1, PSIP1, PSMA5, PSMD1, PSMD2, PTER, PTPRN, PVRIG, PXK, RAB15, RAB1A, RAB22A, RAB27B, RAB2A, RAB3A, RAB6B, RANBP6, RAP1GAP2, RAPGEFL1, RASAL2, RC3H2, RCAN2, RDX, RFPL1, RFX4, RGS4, RGS7BP, RHBDD2, RHBDF2, RIMS2, RLIM, RNF11, RNF157, RNF187, RNMT, ROM1, RPL13A, RTN4, RUFY3, RUNDC3A, SACS, SAMD12, SARS1, SASH3, SCAMP1, SCIN, SCN1A, SCN2A, SCN3B, SCN8A, SELENOT, SEPTIN10, SERPINB6, SEZ6L2, SGTB, SH3TC2, SHROOM4, SIGLEC9, SKP1, SLAIN1, SLC16A7, SLC25A12, SLC25A22, SLC25A46, SLC30A9, SLC39A10, SLC44A1, SLC6A17, SLC9A6, SLCO2B1, SLIT1, SLU7, SMYD2, SNED1, SNPH, SNTB1, SNX33, SOX10, SOX8, SP110, SPATA13, SPIN1, SPTBN2, SRGAP1, SRGAP3, SRGN, SRP72, SRP9, SRPK3, SSX2IP, ST18, STAT3, STAT4, STAU2, STRBP, STX12, STX1B, STXBP1, STXBP5, STXBP5L, SUB1, SUCLA2, SV2B, SYK, SYN2, SYNE3, SYNJ1, SYP, SYT1, SYT13, SYT16, SZRD1, TAFA2, TAGLN3, TBL1XR1, TCF12, TFEB, TGFBR2, THY1, TJAP1, TLN1, TLR1, TM4SF1, TMCC3, TMEM130, TMEM144, TMEM167B, TMEM183A, TMEM63A, TMX4, TNFRSF1B, TNS2, TOGARAM1, TOMM20, TOMM70, TRAPPC6B, TREH, TRIM23, TRIM37, TRIM47, TRIOBP, TRPC1, TRPS1, TSPAN15, TTC39B, TTLL3, TTYH2, TXN, UBE2K, UBE2N, UBE2O, UBE2V2, UBQLN1, UBXN2B, UQCRH, USP32, USP33, USP5, USP54, VAMP1, VAPA, VBP1, VCPIP1, VDAC1, VDAC2, VDAC3, VEZF1, VGF, VMA21, VSTM2A, VTA1, WASF1, WASF2, WDR47, WLS, WSB2, XK, XKR4, XRCC5, YBX3, YWHAZ, ZBTB20, ZDHHC17, ZFAND3, ZFHX2, ZFYVE9, ZNF25, ZNF423, ZNF540, ZYG11B

Column: 41467_2020_17405_MOESM8_ESM.xlsx-BM44_DE_CDR-Unnamed_1
Caption: additional brain regions in the MSBB dataset, the superior temporal gyrus (BM22, Supplementary Data **5**)  Supplementary Data 5
Genes (7): ADRA1D, ADTRP, CDKN2D, HPSE, MEIS3, PPEF1, TIGD7

Column: 41467_2020_17405_MOESM8_ESM.xlsx-BM44_DE_NP_1_defvsctl-Unnamed_1
Caption: additional brain regions in the MSBB dataset, the superior temporal gyrus (BM22, Supplementary Data **5**)  Supplementary Data 5
Genes (11): ADAMTSL1, CNPY2, COL24A1, ERC2, KCNN2, KRT17, MEIS3, MLIP, SHC3, SYTL2, UBR5

Column: 41467_2020_17405_MOESM8_ESM.xlsx-BM44_DE_PlaqueMean-Unnamed_1
Caption: additional brain regions in the MSBB dataset, the superior temporal gyrus (BM22, Supplementary Data **5**)  Supplementary Data 5
Genes (38): ADAMTSL1, ADCYAP1, ADTRP, COL24A1, ERAP1, ERC2, GGCT, GMNC, GRM8, IQGAP3, KCNN2, KRT17, MEIS3, MLIP, N4BP2, NEUROD6, NPNT, NPY2R, OCA2, PCNX2, PDE10A, PPEF1, RAPGEF4, RB1CC1, RIMS2, RPH3A, RPS6KA5, SDIM1, SHC3, SNTG2, SST, SYTL2, TINAG, TNFRSF19, TSPOAP1, UNC13C, VGF, ZNF215

Column: 41467_2020_17405_MOESM8_ESM.xlsx-BM44_Union_DE_genes-Union_of_DE_genes_across_all_AD_traits_at_FDR_0_05_in_BM44_that_is_projected_onto_the_BM44_gene_co-expression_network
Caption: additional brain regions in the MSBB dataset, the superior temporal gyrus (BM22, Supplementary Data **5**)  Supplementary Data 5
Genes (45): ADAMTSL1, ADCYAP1, ADRA1D, ADTRP, CDKN2D, CNPY2, COL24A1, ERAP1, ERC2, FOXJ1, GGCT, GMNC, GRM8, HPSE, IQGAP3, KCNN2, KRT17, MEIS3, MLIP, N4BP2, NEUROD6, NPNT, NPY2R, OCA2, PCNX2, PDE10A, PPEF1, RAPGEF4, RB1CC1, RIMS2, RPH3A, RPS6KA5, SDIM1, SHC3, SNTG2, SST, SYTL2, TIGD7, TINAG, TNFRSF19, TSPOAP1, UBR5, UNC13C, VGF, ZNF215

Column: 41467_2020_17405_MOESM8_ESM.xlsx-BM44_Union_DE_genes-Unnamed_1
Caption: additional brain regions in the MSBB dataset, the superior temporal gyrus (BM22, Supplementary Data **5**)  Supplementary Data 5
Genes (42): ADAMTSL1, ADCYAP1, ADRA1D, ADTRP, CDKN2D, COL24A1, ERAP1, ERC2, FOXJ1, GGCT, GMNC, GRM8, HPSE, IQGAP3, KCNN2, KRT17, MEIS3, MLIP, N4BP2, NEUROD6, NPNT, NPY2R, OCA2, PCNX2, PPEF1, RAPGEF4, RB1CC1, RIMS2, RPH3A, RPS6KA5, SHC3, SNTG2, SST, SYTL2, TIGD7, TINAG, TNFRSF19, TSPOAP1, UBR5, UNC13C, VGF, ZNF215

Column: 41467_2020_17405_MOESM8_ESM.xlsx-BM44_topCorGenes-Unnamed_1
Caption: additional brain regions in the MSBB dataset, the superior temporal gyrus (BM22, Supplementary Data **5**)  Supplementary Data 5
Genes (348): ABCC10, ABCC12, ACVR1C, ADAMTS10, ADCYAP1, ADGRB3, ADTRP, AGAP2, AHCY, AKT3, ANGPT1, ANKRD7, ANO3, ANOS1, AP2M1, AP3S1, APLNR, ARC, ARHGDIG, ARHGEF28, ARHGEF40, ARID2, ARMC3, ATAD2B, ATOH7, ATP6V1E1, B3GALT2, BAZ2B, BDNF, BEGAIN, BEND5, BLZF1, BMAL2, BMP2K, BMPR1A, BOC, BSCL2, BTBD10, BUD23, C2CD4C, C3orf80, CACNB1, CADPS, CAMK2A, CAMK2D, CAP2, CAPZB, CBX6, CCDC102A, CCDC160, CCDC184, CCDC80, CCKBR, CCSER1, CD84, CDH10, CDK5R2, CDKN2D, CDYL, CEBPA, CELF4, CENPS-CORT, CEP170B, CEP78, CFAP54, CFL1, CGREF1, CHCHD6, CITED2, CLIC4, CLSTN2, CNGB1, CNOT6, CNPY2, COL5A3, COP1, COPS7A, CORT, CPED1, CPLX1, CPNE4, CPNE7, CREB3L1, CRH, CRPPA, CSNK1G3, CXCL12, DEK, DENND4C, DGKI, DIPK1A, DIRAS1, DIRAS2, DLGAP1, DLGAP2, DLGAP3, DNAJC5G, DNALI1, DPCD, DUSP4, DUSP6, DYM, ECM2, EFR3B, EGR1, ELAVL4, ELK1, EML6, ENC1, EPB41, EPB41L4B, ERC2, ETV5, EXOC6, EXTL1, EYA2, FAM111A, FAM131A, FBXO41, FBXW7, FGF13, FMO2, FOLR2, FOXJ1, FREM3, FRMD4A, FRMPD2, FSIP1, GABBR2, GAL3ST4, GALNT14, GALNT9, GAP43, GMNC, GP1BB, GPR34, GRIPAP1, GRM8, H2BC15, HACD2, HBP1, HECW1, HLA-DMB, HMBOX1, HSPB3, ICA1, IL12RB2, IL1RAPL2, IQSEC1, ITGAX, ITGB5, JAK2, JMJD7-PLA2G4B, JPH3, JPT1, KALRN, KCNB2, KCNF1, KCNH1, KCNN2, KCNV1, KCTD6, KDM5A, KHDRBS2, KLHDC3, LAMA4, LANCL1, LGMN, LMAN1, LPAR4, LRFN2, LRRC9, LTBP1, LTBP2, MAF, MAN1A2, MAS1, MDGA2, MEIS3, MGAT4A, MLIP, MNAT1, MYRIP, MZT2A, NAP1L1, NAP1L5, NAT14, NAT16, NCALD, NCS1, NDUFC2-KCTD14, NDUFS5, NEIL1, NEUROD6, NFE2L3, NIPBL, NNAT, NNT, NOL4, NOP58, NPTXR, NPY, NRN1, NRSN1, NUP88, NWD2, NYNRIN, OCA2, OTOGL, OTULINL, PAK1, PAK3, PALS1, PCNX2, PCSK1, PCYOX1L, PDE10A, PDE4C, PDXP, PDZD4, PEBP1, PER2, PGM5, PHTF2, PIGK, PIK3R5, PLEKHA7, PM20D2, PMP2, PNOC, PPEF1, PPIA, PRDX2, PRKAB2, PRMT8, PSD, PSMB3, PSMC4, PSMD8, PTER, PTGS1, PTPN3, PTPRO, PTPRR, R3HDM2, RALGPS2, RAN, RAP1GAP2, RAPGEF4, RARG, RASGRF1, RASSF8, RB1CC1, REEP3, RESF1, RFX2, RGS10, RGS4, RHOQ, RIMS1, RIMS2, RNFT2, ROBO2, RPH3A, RUNDC3A, RXFP1, SATB2, SCAI, SCG2, SDIM1, SEMA5A, SEZ6L2, SFRP4, SGSM2, SH3BP1, SHC3, SHISAL1, SIRT1, SLC15A3, SLC22A10, SLC25A16, SLC37A2, SLC6A17, SLC6A7, SLC9A9, SMAD4, SNTB1, SNTG1, SOCS4, SORCS3, SPATA2L, SPHKAP, SPOCK3, SPRED3, SPRY4, SRSF7, SST, ST6GAL2, ST6GALNAC5, STUM, STX1A, STX1B, SV2B, SVOP, SYNPO, SYP, SYT12, SYTL2, TAC1, TAFA1, TAMALIN, TASP1, TBC1D19, TBX18, THOC2, TLR7, TMED10, TMEM119, TMEM121B, TMEM178A, TMEM59L, TMEM63B, TMSB10, TMSB4Y, TPI1, TRA2B, TRAM1, TREM2, TRHDE, TRIB2, TRIM36, TSPOAP1, TTC39C, TXLNG, UNC13C, USPL1, UTRN, VGF, VIPR1, VWC2, WASHC4, WDR49, WNT10B, ZC3H12C, ZC3H6, ZDHHC23, ZNF263, ZNF804B

Column: 41467_2020_17405_MOESM8_ESM.xlsx-BM44_local_KDA-Results_of_local_KDA_for_all_BM44_AD_traits_gene_DE_lists_and_gene_co-expression_modules_in_the_BM44_gene_BN; 41467_2020_17405_MOESM8_ESM.xlsx-BM44_local_KDA-Unnamed_1
Caption: additional brain regions in the MSBB dataset, the superior temporal gyrus (BM22, Supplementary Data **5**)  Supplementary Data 5
Genes (199): AASDHPPT, ADAM22, ADGRG1, ADGRL1, AGAP2, AKAP11, AKT3, ALDH9A1, AMER3, ANXA6, AP3B2, APBA1, APBA2, ARFGEF2, ARHGEF40, ARHGEF9, ATP13A2, ATP1B1, ATP5F1A, ATP5F1B, ATP5MC1, ATP5MC3, ATP6V1A, ATP6V1D, ATP6V1E1, ATP6V1G2, ATP6V1H, B4GALNT1, BAG5, BEGAIN, BSCL2, C1orf216, CA10, CAB39, CACNB3, CADPS, CAMTA2, CAND1, CCSAP, CCT8, CDK14, CDK5R1, CELF5, CEP170B, CHL1, CLIC4, CLSTN3, CLTC, CRTC3, CSRNP3, CUL3, CYRIA, DAGLA, DENND1A, DGKZ, DLGAP3, DNAJA2, DNAJB14, DOCK3, DYNC1I1, DYNLT3, EBF1, EFR3A, EIF4A2, EPHA4, EPHA5, FAM169A, FAM241B, FBXO41, FIG4, G3BP2, GABRA1, GAP43, GHITM, GLRB, GLS, GOT1, GOT2, GPI, GPM6B, GUCY1B1, H6PD, HADHB, HECTD4, HLA-DMB, HLF, HSDL1, IDH3B, IQSEC1, ISCA1, ITGB5, JPH4, KCNN2, KCNQ5, KIAA0513, KIAA1958, KIF3C, KIFAP3, KIFC2, KSR2, KTN1, L1CAM, LAMTOR3, LIFR, LMAN1, LRPPRC, LZTS3, MAP2K4, MAPK10, MDH1, MEF2A, MEGF10, MEGF8, MGAT5B, MKKS, MLLT11, MRPL35, MYO6, NAP1L3, NAPB, NARS1, NDRG4, NDUFAF4, NELL2, NPTN, NSF, NXT2, OLA1, OPA1, OPCML, PARP4, PCMT1, PDE2A, PDXP, PGAM1, PGK1, PGM2L1, PIK3R1, PITHD1, PJA2, PLPPR4, PREPL, PRKACB, PRRG3, PSMD8, PTP4A2, RAB6A, RANBP6, RAP1GAP2, RAPGEFL1, RBFOX1, REEP3, REEP5, REST, RFTN2, RHOBTB3, RIMKLA, RO60, RTN1, RTN3, RYR2, SAMD12, SCAMP1, SELENOI, SERPINI1, SH3BP1, SLC25A23, SLC3A1, SLC9A6, SNAP91, SORCS2, SPIN1, SPTBN2, SPTBN4, STAG2, STX1B, SUCLA2, SUCLG2, SYNGAP1, SYT1, SYT12, TAF4B, TLR7, TMBIM6, TMED7, TMEM25, TOMM70, TPI1, TRIM37, TSPYL1, TTBK1, UNC80, VDAC2, VDAC3, VGF, VTA1, WASF1, YWHAG, ZNF25

Column: 41467_2020_17405_MOESM8_ESM.xlsx-BM44_global_KDA-List_of_the_global_KDs_for_the_BM44_gene_BN
Caption: additional brain regions in the MSBB dataset, the superior temporal gyrus (BM22, Supplementary Data **5**)  Supplementary Data 5
Genes (459): AASDHPPT, ABCD2, ABI2, ABL1, ACSL4, ADAM22, ADAM23, ADAMTS10, ADCY1, ADD2, ADGRG1, ADGRL1, AFG3L2, AFTPH, AGAP2, AKAP11, AKAP6, AKT3, ALDH9A1, AMER3, ANKMY2, ANXA6, AP2M1, AP3B2, APBA1, APBA2, APLP2, APMAP, ARF5, ARFGEF2, ARHGEF1, ARHGEF10, ARHGEF9, ARL6IP1, ATCAY, ATL1, ATP13A2, ATP1B1, ATP2B2, ATP5F1A, ATP5F1B, ATP5MC1, ATP5MC3, ATP6V1A, ATP6V1B2, ATP6V1D, ATP6V1E1, ATP6V1G2, ATP6V1H, B4GALNT1, B4GALT6, BAG5, BEX3, BEX4, BEX5, BLCAP, BSCL2, C1orf216, CA10, CAB39, CACNA1E, CACNB1, CACNB3, CADPS, CALD1, CALM3, CAMTA1, CAMTA2, CAND1, CBLN4, CCDC180, CCDC25, CCK, CCNDBP1, CCSAP, CCT2, CCT4, CCT5, CCT6A, CCT8, CD47, CDK14, CDK5R1, CDK5RAP2, CELF5, CEND1, CEP170B, CFLAR, CHL1, CHRM1, CISD1, CLEC2L, CLSTN1, CLSTN3, CLTC, CNKSR2, CNTNAP1, COPG1, COPS7A, COPS8, CRTC3, CSRNP3, CUL3, CYFIP2, CYRIA, DAGLA, DCTN2, DCTN5, DENND5B, DGKE, DGKZ, DLG4, DLGAP3, DMTN, DNAH1, DNAJA2, DNAJB14, DNAJC6, DNM1, DOCK3, DTNA, DYNC1I1, DYNLT3, EBNA1BP2, EFR3A, EIF4A2, EIF4E, ENC1, ENO2, ENTPD6, EPAS1, EPDR1, EPHA4, EPHA5, FAM135B, FAM169A, FAM20B, FAM234B, FAM241B, FBXO34, FBXO41, FBXW7, FGF12, FIBP, FIG4, FRRS1L, G3BP2, GABARAPL1, GABBR2, GABRA1, GABRB2, GABRB3, GALNT17, GAP43, GDA, GDAP1, GFOD1, GHITM, GLOD4, GLRB, GLS, GNA12, GOT1, GOT2, GPD1L, GPI, GPM6B, GPR158, GPRASP1, GPRASP2, GPRC5B, GRIA1, GRIA2, GRIA3, GRIN2B, GSK3B, GSTA4, GTPBP10, GUCY1B1, H2AZ1, H6PD, HADHB, HAGH, HECTD1, HECW1, HIPK2, HIVEP2, HLF, HMGCS1, HNRNPC, HSDL1, HTT, IDH3B, IL6ST, INA, IQSEC1, ISCA1, ITFG1, ITPRIPL2, JMJD7-PLA2G4B, JPH4, JPT1, KALRN, KCNA2, KCNAB2, KCNB1, KCNN2, KCNQ5, KIAA0408, KIAA0513, KIF3A, KIF3C, KIFAP3, KLC1, KLHDC3, KMT2C, KSR2, L1CAM, LAMTOR3, LDB2, LEPROT, LIFR, LMAN1, LRP10, LRP4, LRPPRC, LRRTM4, MADD, MAGEE1, MAMDC4, MAP2K4, MAP3K11, MAPK1, MAPK10, MAPKAPK2, MATR3, MAVS, MCHR1, MCM4, MDH1, MEF2A, MGRN1, MKKS, MLLT11, MPC2, MRPL35, MSI2, MTMR6, MTMR7, MTSS2, MYCBP, MYCBP2, MYO5A, MYO6, MYO9B, MYORG, MYT1L, NAP1L3, NAP1L5, NAPB, NAPG, NARS1, NBPF10, NCALD, NCKAP1, NDFIP1, NDOR1, NDRG4, NDUFAF4, NDUFS2, NDUFS5, NECAP1, NEDD4L, NEFM, NEK9, NELL2, NHSL1, NIPSNAP1, NKIRAS1, NME1, NMNAT2, NPAS3, NPTN, NRSN2, NRXN3, NSF, NSG2, NUAK1, NXPH1, OLA1, OLFM1, OLFM3, OPA1, OPCML, ORC4, PACS2, PARP4, PCDHA12, PCDHA4, PCMT1, PCYOX1L, PDPK1, PDXP, PEBP1, PGBD5, PGK1, PGM2L1, PIK3CB, PIK3R1, PIN1, PITHD1, PJA2, PKIA, PLPPR4, PLXNA4, PPARA, PPFIA2, PPP2R5C, PPP3CB, PREPL, PRKAA2, PRKACB, PRKAR1B, PRKCE, PRRG3, PSMB3, PSMC4, PSMD8, PTP4A2, PTPRT, QTMAN, RAB27B, RAB2A, RAB3GAP2, RAB6A, RAB6B, RANBP6, RAPGEFL1, RBFOX1, RBFOX2, RBM18, REEP3, REEP5, REST, RETREG2, RFX4, RGS4, RGS7BP, RHOBTB3, RIMKLA, RIMS3, RLIM, RNFT2, RO60, ROBO2, RTN1, RTN3, RUFY3, RUNDC3A, RYR2, SAMD12, SBNO1, SCAMP1, SCAMP5, SCG5, SCN1A, SCN2B, SCN8A, SELENOI, SEPTIN3, SERPINI1, SGTB, SLC25A12, SLC25A4, SLC25A46, SLC27A1, SLC30A9, SLC3A1, SLC4A10, SLC9A6, SNAP91, SNX33, SP1, SPIN1, SPTBN2, SPTBN4, ST8SIA3, STAG2, STMN2, STOML1, STON2, STRBP, STS, STX1B, STXBP1, STXBP5, SUCLA2, SUCLG2, SV2A, SVOP, SYBU, SYNGAP1, SYNGR1, SYP, SYT1, SYT7, TAF4B, TCEA1, TM2D3, TMBIM6, TMED5, TMED7, TMEM183A, TMEM25, TMOD2, TMX4, TOMM20, TOMM70, TPGS2, TPI1, TRAPPC6B, TRIM37, TRIOBP, TSPYL1, TTBK1, UBE2K, UBE2N, UBE2Q1, UBE2QL1, UBE2V2, UCHL1, UNC80, UQCRC1, UQCRC2, USP22, USP33, USP40, VASH1, VDAC1, VDAC2, VDAC3, VPS13A, VPS35, VTA1, WASF1, WASHC4, WDR47, WDR54, WDR7, WDR82, YWHAE, YWHAG, ZC3H15, ZDHHC17, ZDHHC23, ZFHX4, ZFYVE9, ZNF25, ZNF783

Column: 41467_2020_17405_MOESM8_ESM.xlsx-BM44_global_KDA-Unnamed_1
Caption: additional brain regions in the MSBB dataset, the superior temporal gyrus (BM22, Supplementary Data **5**)  Supplementary Data 5
Genes (458): AASDHPPT, ABCD2, ABI2, ABL1, ACSL4, ADAM22, ADAM23, ADAMTS10, ADCY1, ADD2, ADGRG1, ADGRL1, AFG3L2, AFTPH, AGAP2, AKAP11, AKAP6, AKT3, ALDH9A1, AMER3, ANKMY2, ANXA6, AP2M1, AP3B2, APBA1, APBA2, APLP2, APMAP, ARF5, ARFGEF2, ARHGEF1, ARHGEF10, ARHGEF9, ARL6IP1, ATCAY, ATL1, ATP13A2, ATP1B1, ATP2B2, ATP5F1A, ATP5F1B, ATP5MC1, ATP5MC3, ATP6V1A, ATP6V1B2, ATP6V1D, ATP6V1E1, ATP6V1G2, ATP6V1H, B4GALNT1, B4GALT6, BAG5, BEX3, BEX4, BEX5, BLCAP, BSCL2, C1orf216, CA10, CAB39, CACNA1E, CACNB1, CACNB3, CADPS, CALD1, CALM3, CAMTA1, CAMTA2, CAND1, CBLN4, CCDC180, CCDC25, CCK, CCNDBP1, CCSAP, CCT2, CCT4, CCT5, CCT6A, CCT8, CD47, CDK14, CDK5R1, CDK5RAP2, CELF5, CEND1, CEP170B, CFLAR, CHL1, CHRM1, CISD1, CLEC2L, CLSTN1, CLSTN3, CLTC, CNKSR2, CNTNAP1, COPG1, COPS7A, COPS8, CRTC3, CSRNP3, CUL3, CYFIP2, CYRIA, DAGLA, DCTN2, DCTN5, DENND5B, DGKE, DGKZ, DLG4, DLGAP3, DMTN, DNAH1, DNAJA2, DNAJB14, DNAJC6, DNM1, DOCK3, DTNA, DYNC1I1, DYNLT3, EBNA1BP2, EFR3A, EIF4A2, EIF4E, ENC1, ENO2, ENTPD6, EPAS1, EPDR1, EPHA4, EPHA5, FAM135B, FAM169A, FAM20B, FAM234B, FAM241B, FBXO34, FBXO41, FBXW7, FGF12, FIBP, FIG4, FRRS1L, G3BP2, GABARAPL1, GABBR2, GABRA1, GABRB2, GABRB3, GALNT17, GAP43, GARS1, GDA, GDAP1, GFOD1, GHITM, GLOD4, GLRB, GLS, GNA12, GOT1, GOT2, GPD1L, GPI, GPM6B, GPR158, GPRASP1, GPRASP2, GPRC5B, GRIA1, GRIA2, GRIA3, GSK3B, GSTA4, GTPBP10, GUCY1B1, H2AZ1, H6PD, HADHB, HAGH, HECTD1, HECW1, HIPK2, HIVEP2, HLF, HMGCS1, HNRNPC, HSDL1, HTT, IDH3B, IL6ST, INA, IQSEC1, ISCA1, ITFG1, ITPRIPL2, JMJD7-PLA2G4B, JPH4, JPT1, KALRN, KCNA2, KCNAB2, KCNB1, KCNN2, KCNQ5, KIAA0408, KIAA0513, KIF3A, KIF3C, KIFAP3, KLHDC3, KMT2C, KSR2, L1CAM, LAMTOR3, LDB2, LEPROT, LIFR, LMAN1, LRP10, LRP4, LRPPRC, LRRTM4, MADD, MAGEE1, MAMDC4, MAP2K4, MAP3K11, MAPK1, MAPK10, MAPKAPK2, MATR3, MAVS, MCHR1, MCM4, MDH1, MEF2A, MGRN1, MKKS, MLLT11, MPC2, MRPL35, MSI2, MTMR6, MTMR7, MTSS2, MYCBP, MYCBP2, MYO5A, MYO6, MYO9B, MYORG, MYT1L, NAP1L3, NAP1L5, NAPB, NAPG, NARS1, NCALD, NCKAP1, NDFIP1, NDOR1, NDRG4, NDUFAF4, NDUFS2, NDUFS5, NECAP1, NEDD4L, NEFM, NEK9, NELL2, NHSL1, NIPSNAP1, NKIRAS1, NME1, NMNAT2, NPAS3, NPTN, NRSN2, NRXN3, NSF, NSG2, NUAK1, NXPH1, OLA1, OLFM1, OLFM3, OPA1, OPCML, ORC4, PACS2, PARP4, PCDHA12, PCDHA4, PCMT1, PCYOX1L, PDPK1, PDXP, PEBP1, PGBD5, PGK1, PGM2L1, PIK3CB, PIK3R1, PIN1, PITHD1, PJA2, PKIA, PLPPR4, PLXNA4, PPARA, PPFIA2, PPP2R5C, PPP3CB, PREPL, PRKAA2, PRKACB, PRKAR1B, PRKCE, PRRG3, PSMC4, PSMD8, PTP4A2, PTPRT, QTMAN, RAB27B, RAB2A, RAB3GAP2, RAB6A, RAB6B, RANBP6, RAPGEFL1, RBFOX1, RBFOX2, RBM18, REEP3, REEP5, REST, RETREG2, RFX4, RGS4, RGS7BP, RHOBTB3, RIMKLA, RIMS3, RLIM, RNFT2, RO60, ROBO2, RTN1, RTN3, RUFY3, RUNDC3A, RYR2, SAMD12, SARS1, SBNO1, SCAMP1, SCAMP5, SCG5, SCN1A, SCN2B, SCN8A, SELENOI, SEPTIN3, SERPINI1, SGTB, SLC25A12, SLC25A4, SLC25A46, SLC27A1, SLC30A9, SLC3A1, SLC4A10, SLC9A6, SMIM10L2A, SNAP91, SNX33, SP1, SPIN1, SPTBN2, SPTBN4, ST8SIA3, STAG2, STMN2, STOML1, STON2, STRBP, STS, STX1B, STXBP1, STXBP5, SUCLA2, SUCLG2, SV2A, SVOP, SYBU, SYNGAP1, SYNGR1, SYP, SYT1, SYT7, TAF4B, TCEA1, TM2D3, TMBIM6, TMED5, TMED7, TMEM183A, TMEM25, TMOD2, TMX4, TOMM20, TOMM70, TPGS2, TPI1, TRAPPC6B, TRIM37, TRIOBP, TSPYL1, TTBK1, UBE2K, UBE2N, UBE2Q1, UBE2QL1, UBE2V2, UCHL1, UNC80, UQCRC1, UQCRC2, USP22, USP33, USP40, VASH1, VDAC1, VDAC2, VDAC3, VPS13A, VPS35, VTA1, WASF1, WASHC4, WDR47, WDR54, WDR7, WDR82, YWHAE, YWHAG, ZC3H15, ZDHHC17, ZDHHC23, ZFHX4, ZFYVE9, ZNF25, ZNF783
